Paper: PMC9739210
Source: Rummagene, which extracts columns of genes from supplementary tables. Genes are given as human symbols even where the study used another organism, and not in the table's order.

Column: ijms-23-15257.pdf-4-MAPK1
Genes (5): PTPN1, RHOA, NCOR2, AKT1, GSK3B
